Paper: PMC11195471
Source: Rummagene, which extracts columns of genes from supplementary tables. Genes are given as human symbols even where the study used another organism, and not in the table's order.

Column: table_s10_scv_table_ycae078.xlsx-O03-consensus
Genes (10): AGT, FLVCR2, ATM, GAA, ITGA2B, GLS, GCG, MPG, GLYAT, SERPINA1

Column: table_s10_scv_table_ycae078.xlsx-O07-consensus
Genes (9): ATM, FLVCR2, SERPINA1, GLYAT, GGT1, GAA, MPG, ITGA2B, GLS

Column: table_s10_scv_table_ycae078.xlsx-O11-reference
Genes (8): SERPINA1, GGT1, GLS, ATM, GLYAT, GAA, FLVCR2, ITGA2B

Column: table_s10_scv_table_ycae078.xlsx-O12-consensus
Genes (9): GAA, MPG, GCG, GGT1, ATM, AGT, GLYAT, ITGA2B, FLVCR2
